Paper: PMC8167724
Gene lists read by software from the paper's tables and supplementary files (Rummagene). Names were converted to human gene symbols, whatever the organism studied; row order is not kept.

Column: jdb-09-00016.nxml--Gene_Name
Caption: for genes WNT3A, TGFB, CDH1, CDH2, VIM, TWIST, MSX1, PCNA, CASP3, and 18S rRNA (**Table 1**)  Oligonucleotide primers used for RT-PCR analysisWNT3ATGFBCDH1CDH2VIMTWISTMSX1PCNACASP318S rRNA
Genes (9): CASP3, CDH1, CDH2, MSX1, PCNA, TGFB1, TWIST1, VIM, WNT3A
